Paper: PMC9038539
Source: Rummagene, which extracts columns of genes from supplementary tables. Genes are given as human symbols even where the study used another organism, and not in the table's order.

Column: DataSheet1.docx-0-AATF
Caption: Click here for additional data file
Genes (38): MNAT1, ATF2, MORF4L1, ACD, TOP3A, ATM, TOPBP1, APEX1, ANKRD28, ATR, LIG4, MEN1, ATRX, MC1R, ASF1A, MBD4, MPG, ACTR8, ATXN3, AKT1, BAP1, TOP2A, MCPH1, ASCC3, MDC1, MRPL40, ARID1A, MLH3, ASTE1, APEX2, TOP2B, ALKBH1, MORF4L2, ACTL6A, MCRS1, APTX, MGMT, MLH1

Column: DataSheet1.docx-0-BARD1
Caption: Click here for additional data file
Genes (37): BRAP, CCNC, BRCC3, BUB1B, MUS81, MSH5, BRCA2, BCAS2, MTA1, BLM, BUB1, TP53, NCAPG2, NBN, TP73, CASP3, MUTYH, BRCA1, TP53BP1, BRD7, MSH3, NCAPG, CCNB2, TTK, MSH2, MSH6, MYC, BAZ1B, BAZ1A, CCND2, BTG2, NCAPD3, BCCIP, MVP, NCAPD2, BRIP1, BAX

Column: DataSheet1.docx-0-CCND3
Caption: Click here for additional data file
Genes (38): CCNH, NFATC2IP, NCAPH, CDC14B, NHEJ1, CHD4, UBD, CDC25A, NFKB1, UBC, CHEK1, CHAF1B, CDC25B, NEIL1, CDC6, NME1, CDC5L, CEBPG, NCAPH2, CDK7, CDH13, NEK1, CHAF1A, CDC25C, NFRKB, NSMCE2, NEK11, NCOA6, NPM1, CETN2, CEP164, CHD1L, NONO, UBB, CDKN1B, NEIL3, CEP170, TYMS

Column: DataSheet1.docx-0-CHEK2
Caption: Click here for additional data file
Genes (38): UBE2I, UBE2B, NUDT18, PARP3, CUL3, COPS4, OTUB1, CREBBP, CIB1, PARP4, CSNK1D, NUDT1, PCNA, COPS3, CSNK1E, PARP1, UBE2A, CRY1, PALB2, CRY2, PARK7, NTHL1, PAXIP1, CUL4A, COPS7A, OGG1, CINP, CLK2, UBE2N, COPS8, CREB1, NUDT15, CHRNA4, COPS2, COPS7B, PARP2, COPS6, NSMCE4A

Column: DataSheet1.docx-0-CUL5
Caption: Click here for additional data file
Genes (37): DCLRE1A, DBF4, UNG, DAXX, POLD1, DOT1L, PNKP, DDB2, POLD2, DDX1, DCLRE1C, DEK, CYP1A1, POLE2, DYRK2, POLA1, PER1, DHX9, POLE, POLD4, DKC1, DAPK1, PMS1, UBE2V2, PMS2, PLK3, DDB1, DUT, DDR1, POLDIP3, PLK1, DUSP3, DTL, POLB, DCLRE1B, UIMC1, POLD3

Column: DataSheet1.docx-0-E2F1
Caption: Click here for additional data file
Genes (37): EXO1, POLH, PPP2R5A, PPP1CA, POLG2, POT1, E2F6, ERCC3, PPM1D, ETS1, ERCC8, WDR48, POLI, FANCC, PPP2R5C, FANCA, ERBB2, EP300, E2F2, FANCE, POLG, POLE3, PPP2R2A, EGFR, POLL, ERCC4, E2F4, ERCC1, WRN, ERCC5, POLM, ERCC2, PPP2R5B, POLQ, ESR1, WEE1, ERCC6

Column: DataSheet1.docx-0-FANCF
Caption: Click here for additional data file
Genes (37): RAD17, PPP4R2, PPP4R1, PTEN, PPP2R5D, PPP6C, PTTG1, FOXM1, PSMD3, RAD23B, FANCG, GTF2H1, PRKDC, GSTP1, FOS, GTF2H5, GTF2E2, XPA, HDAC2, H2AX, RAD23A, PRPF19, FHIT, FTO, FEN1, XPC, GADD45A, GADD45G, FANCL, GTF2H4, XRCC1, FZR1, PPP4C, HDAC1, RAD1, GTF2H3, PPP2R5E

Column: DataSheet1.docx-0-HERC2
Caption: Click here for additional data file
Genes (37): RASSF1, RB1, JUN, HLTF, RBBP4, HIC1, IGHMBP2, RAD50, RAD51C, RBM14, HMGB1, RAD54L, INTS3, H2AC25, RAD51AP1, XRCC5, HES1, HUWE1, LIG3, HMGB2, RAD9A, IKBKG, RAD54L2, IRS1, XRCC3, XRCC4, KIN, IGF1, RBBP7, IDH1, RAD51, RBBP8, RAD52, IFI16, RAD54B, HUS1, LIG1

Column: DataSheet1.docx-0-RBX1
Caption: Click here for additional data file
Genes (37): SIRT6, SETD2, REV1, RNF8, YWHAE, RNF4, RUVBL2, RPS27L, RPS27A, RELA, SHPRH, RPA1, REV3L, RRM1, RECQL4, RFC3, RFC2, RRM2, RFC4, SIRT1, RIF1, RECQL, RMI1, RPA3, SFPQ, RPA2, YWHAB, SETMAR, RECQL5, SLC30A9, RFC5, RFWD3, SETX, RFC1, RNMT, XRCC6, RUVBL1

Column: DataSheet1.docx-0-SMARCA2
Caption: Click here for additional data file
Genes (37): SUMO2, SMG6, XAB2, XRCC2, SMC5, TEP1, TDG, USP1, TCEA1, TERT, SOX4, TNKS, SMARCD1, SMC4, SMARCA5, SMUG1, TINF2, STAG2, TOP1, TERF2, SMARCC1, TERF1, SMC6, SMARCA4, TERF2IP, SUMO3, SMC3, TFPT, TDP1, SMARCC2, SMARCE1, SMC1A, STAG1, SMARCB1, SUMO1, SMC2, TELO2

Column: DataSheet1.docx-2-DRGP1
Caption: Click here for additional data file
Genes (22): RBBP4, MSH3, CRY1, RECQL, POLE2, GTF2H3, DBF4, NCAPG, GSTP1, E2F6, FOXM1, AKT1, FANCL, GTF2E2, CDC6, MGMT, ERCC4, CCNH, POLH, MSH2, CREBBP, RFC1

Column: DataSheet1.docx-2-DRGP2
Caption: Click here for additional data file
Genes (20): RECQL4, NEK11, NUDT15, RPA1, MUTYH, TP53, MUS81, SIRT1, PER1, MDC1, POLG2, RFC3, PPM1D, TTK, PPP2R5E, SOX4, SMC4, POLH, PRKDC, YWHAB
